Paper: PMC10104043
Gene lists read by software from the paper's tables and supplementary files (Rummagene). Names were converted to human gene symbols, whatever the organism studied; row order is not kept.

Column: media-7.xlsx-Sheet_1_-_Table_7_BdnfIV_Harmon-GeneSym
Caption: phobic disorders and frontal lobe epilepsy were associated with DEGs after Bdnf IV upregulation (**Table S7**)
Genes (1673): RPS29, GINS4, UBE2S, EXOSC7, KRT2, SLC25A28, MARCHF11, MCM5, BRINP1, GPHN, CYFIP1, GDPD1, LRRC4B, KATNB1, KDM1A, ESD, SF3B1, MCOLN1, CTNNB1, HEBP1, GSTZ1, WDR26, DGCR8, RFC3, PPT1, NME7, UBA52, VEGFB, ADCYAP1R1, HTATSF1, HSPA5, TIMM10, RANBP9, LXN, LIAS, HIRIP3, RIOK3, RAC3, SNCAIP, CDK17, D2HGDH, MMAB, SCN1B, PQBP1, TPK1, YJU2, RPL3, ST3GAL5, RGS19, PSEN2, CHN1, PPIC, ATP1B3, ZDHHC3, MYL9, DTNB, ARFRP1, JMJD8, TMEM165, TTC4, GCLC, ORMDL2, TMEM38B, GRIN1, PSMD4, SUCLG2, RHOG, TAF10, RPS14, TESC, NDUFA12, ANP32B, TM7SF2, GTF2H2, FAR1, LARP1B, CST3, DHX38, ANXA2, DRC5, NAB1, CCT7, POLR3K, PSMB7, TUBG1, RAB8A, LRRC8A, THBS4, TRMU, SSU72, SNRPF, NME2, RAB33A, CHRNA4, TWF1, TOLLIP, DUS2, USP11, RAB11FIP3, HMCES, TBL1X, GFUS, IAH1, RPN1, CADM2, SLC35A1, ATP5PO, DRAM2, DTNBP1, SF3B3, MTCH1, FITM2, EIF2B5, PARP12, COPE, SHC4, ALG12, RABGGTB, TUSC3, GALNT14, EIF3K, CPLX2, DYNLT3, NSA2, ACAT1, TOMM20, PPP2R2A, ANKRD55, PCCB, NR1D1, IDI1, PIK3C3, GPN2, SNAP25, STARD3NL, PSMD14, DDX25, POLR3H, MRPS14, CRAT, DUSP19, PAM, RBP1, PPP2R2C, TOB1, NDUFA3, PREP, NDUFS7, ACADVL, UROD, SMCO4, APP, EIPR1, PLCG2, RANBP10, SLC39A7, DCTN5, VCP, G0S2, BCAS2, RPL27A, TRAPPC2L, INTS4, WDSUB1, MFSD6, PTPMT1, DPH3, RGS7, RNF139, UQCRB, BCL2L2, POLR2K, ACTR1B, DRC4, RCN2, TP53RK, ATP1A1, RAB2B, JAG1, PDZD4, TUBB2A, RBCK1, CNIH1, CALCA, ARHGEF6, GP1BB, SDHD, METTL5, GDAP1L1, MEIS1, STARD10, TFIP11, SNCA, TCP11L2, EIF5A, FBXO7, PFKM, BID, FAM216A, TMEM192, WSB2, VEGFC, VPS72, APIP, LAP3, KLHDC2, BMAL1, TSPAN5, TTC19, DUSP26, PTDSS2, SCOC, CACNB3, ERH, CYB5R3, IMP4, PLOD3, NEURL4, DNAJA4, TES, NEMF, LOXL1, GTF3C6, FADS1, B3GALT2, MATN2, METTL3, CD44, FAHD2A, DHCR24, SYT1, N4BP2L2, COPA, RABL2A, PLRG1, PSMA4, ITFG1, WDR11, LHFPL6, NUTF2, HSBP1, FABP7, GLTPD2, TOPORS, PSMA6, MOCS2, COX5B, MCM4, PDK1, CHMP2A, EIF4A3, HECTD3, CCDC91, PSMC5, EIF2AK3, ACO2, CTSL, MRPL22, PAIP2, PUM1, CALM2, TXNRD3, LMO4, NRN1L, DYM, SAP30L, ETFA, CNBP, SEC13, METAP1, ATAD1, LAMP1, SLC24A3, NUP88, RPS23, ADAM9, DNLZ, SFT2D1, ZSWIM6, HARS1, DHCR7, COQ2, OSER1, RANGAP1, CMC2, IFNGR1, PEX2, PTPRM, ADCK1, CRYL1, KLHL13, GPD2, FPGT, SAP130, RDH10, PPIE, CTSB, OSBPL9, STK32C, TUBB3, ODC1, WDR70, VAMP3, NAA35, PCSK2, RPL28, LEMD2, ECI2, SNRNP25, ZC3H15, STAMBPL1, TXNDC17, SLC30A6, YPEL5, RNF185, GAPDH, RRAS2, LEO1, MCCC2, ASIC1, NPTXR, NSMCE2, NCOA4, MAPK14, DNM1, MMADHC, DNAJA3, EMC4, FBXO34, EIF3L, DAZAP2, TMBIM4, SEMA3A, AP2A2, SPRED2, TNFAIP1, LRRTM1, UBC, PICK1, FDX1, SUPT4H1, CCNH, SVIP, GLRX3, CAMK2N1, ASTN1, RPL36A, SPSB3, ASTN2, GPC3, ATP13A1, HAUS7, NDUFB8, LYPD6, RPLP1, SUOX, USP14, ARPC2, DHRS11, KLHL22, ADD3, GAL3ST4, DVL1, ACP2, ABCE1, FEZ1, YIF1A, RPL27, LRRC4C, SERINC1, RUVBL1, ACAD9, S1PR3, CP, FTSJ1, ZHX2, FUT8, CLSTN3, CHKA, ACP1, HIF1A, RNF121, XAB2, B3GALT6, SEPTIN7, SCAP, NWD2, CTTNBP2NL, SPHK1, XRCC5, PRPSAP2, PRTFDC1, CLPP, TXNRD2, RPS12, PRMT1, ACSS1, IDH3A, BTBD10, ABHD17A, OTUB1, SDHB, CRMP1, FBLL1, CISD2, PSMA3, SEC23B, STAG2, PFKL, SPRYD3, SLC30A5, ALAD, SSTR2, STX16, ENOPH1, USP7, NDUFA6, TLCD1, GRN, TCEA2, ROR2, F3, TMEM9, FKBP4, SGSM2, POLR3D, DHRS4, SS18L1, ANKRD29, PIEZO2, KRTCAP2, AFAP1L2, LHX2, BLVRB, ATP5MC3, GUCY1B1, ALPL, KIRREL3, INO80C, UBE2N, CEP19, DMTF1, AKR1E2, PA2G4, RAC1, BPNT1, PNOC, CDC37, DDX24, PSMD13, FIS1, NDRG3, KCNIP3, CRIM1, FNTA, CUL2, PSMB9, ABCF2, CFAP251, CSNK2A2, MAT2B, FAR2, PPA2, NDUFA2, CSRP1, RP9, PEDS1, TRAPPC11, NDUFB6, STX1B, RSL24D1, ATP6V1D, SPOCK1, MRPL43, LIMK1, STX2, NDUFS1, ATP5PD, PRPF19, RABEPK, EFCAB7, AP2M1, CD320, CHRNB2, ROGDI, NBAS, NAA20, MTHFD1, DMAP1, YWHAG, FGF9, RNF122, AP2S1, TIMM8B, ITPK1, SRA1, CNPY2, CDK2AP1, BLMH, RNF180, HMGCR, GNB3, GDF11, CADM1, RRAGA, CDK9, GDE1, HES6, MIB2, MAPK3, LY6E, EIF2AK4, ATXN10, CD83, PMM1, TGDS, LRP11, RBM18, TMX2, DHX8, EIF6, FH, GNB5, COPB2, CACNA1H, IMPDH2, RNF114, CLPTM1L, SYNDIG1, RNF4, TMEM50B, NUP37, TMEM248, MAPKAPK2, MCM2, SLC25A25, ANO4, CSDE1, SEC14L2, POLR1C, PIGU, RNF146, GRM4, TUBB4A, SDSL, RRP12, PLA2G2C, ENPP2, LRRC8D, BCCIP, UBE2R2, PRMT8, LRP5, LAPTM4B, PLCD4, SKIC8, WFIKKN1, ADNP, CPE, DYNC1LI1, DDAH1, SUMO2, SLC25A46, COX19, GNA11, ABCD3, CNOT3, MED29, NPM3, CD48, YWHAZ, TRAPPC3, SOD1, CHST8, CACNA2D3, PFDN1, TOP3B, UBLCP1, VPS41, ERGIC3, SRP14, TSR2, UBA5, B3GALNT1, VAMP1, LRRC49, TMEM147, APBA2, CCM2, SGCE, SLC38A2, MAPRE2, REXO4, CDH22, RASD2, MED30, ERGIC2, OPTN, TPP2, RPS24, TBC1D7, YEATS4, CD81, KCTD6, NACA, IDUA, HK2, GNG4, TRMT112, ZC3H8, PCBP3, CNN3, STIP1, TBC1D22A, TSPAN33, CLEC2L, AKR1A1, NELL2, CCNB1, TMEM222, HDAC3, MAPK11, MTHFD2, FAM20C, BDNF, RPS8, CRTAC1, ERLEC1, AP1M1, BAMBI, ATP1B1, FAH, SUPT5H, RPS4X, KLHL8, OSTC, RER1, PTPRF, GADD45A, B4GALT2, RPL18A, DDX39B, RAB1A, TTC9B, NEK6, UBAP2L, DIABLO, DROSHA, NTRK3, RPS10, ZNHIT6, PDXK, NDUFAF3, PCNA, TUBA8, STS, MEGF10, TGM2, PGAP4, NIT1, CPNE2, EYA2, GALNT18, CCT6A, GTPBP2, TUBB6, PKM, KRT32, EIF2B2, ATG16L1, AHCY, DNAJB2, MICU2, ITGB1, BOD1, LTBP1, OGDHL, SAP30, ELP3, NCK1, TMEM175, DYNLRB1, CLPB, USP51, CORO1A, IDH3B, TMEM132E, ADCY3, BLOC1S5, AVEN, LAS1L, OSBPL11, KLHL2, ANAPC13, PSMD2, SYNJ2, CCDC28A, ACAA2, ALK, SEPTIN9, DNPEP, DUS3L, PNPLA3, COQ9, SIDT1, ADCY5, IFT20, DGKZ, ANAPC10, RPS28, INKA2, SLC38A3, CCNC, RAB11B, RCAN1, TIPRL, NTN1, TUBGCP2, PTPN9, PIEZO1, LONP1, GTF3C5, DDB1, RPS21, EIF3C, PFDN2, SRP19, SMAD1, STK39, DYNLL1, TRAPPC1, DLG4, CASP3, CALR, IRAK3, WDR1, PNP, COX5A, SLC25A1, GTF2H5, FGFR1, DYNLT1, AP3B1, ERMP1, SLC25A5, PPP2R1A, SRP72, NKIRAS1, MBD5, ARPC3, EIF2S3, PACSIN1, PLS3, EFNA1, SORCS2, FOXRED2, IFI27, SDR42E1, RBM17, SNRNP40, TMEM132C, BEX2, SMIM19, DBNL, TRAF5, STK25, PEX7, RNF19B, ATP6V1F, NSF, TMBIM1, AP3B2, EIF4A1, RIBC1, LMO2, SAR1B, RAB33B, TUFM, ACTB, ATP6V0C, ALYREF, STK32B, COQ10A, STUB1, KLHL23, RUVBL2, ABCG1, NEDD8, RND2, BSG, ADAMTS18, HBP1, CRIP2, DNTTIP1, PIP4P1, NDUFB10, GCSH, PPP5C, NINJ1, IGFBP4, TDRD7, MYLK, NTM, ERCC2, CRLS1, GMPPB, SNRPD1, KCTD15, NDUFB7, DBR1, TCN2, CRCP, UQCRC2, PDE2A, CTNNA2, SNTA1, CACNA2D2, CPSF1, NCKAP1, SNAP47, MAEA, MPHOSPH8, CNOT2, SYN2, PRNP, IDH3G, GOLGA7B, RAP1GDS1, DRG1, PITPNB, GSTP1, STXBP1, HABP4, SNRPC, COX7B, POLR2B, ARPC1A, GPR37L1, LRRN1, COPB1, PRKAR1B, METTL13, PJA2, NAPA, PHTF1, HDAC5, FBXO11, MAN2B1, DHODH, IVD, RAB4A, RAPGEFL1, UQCRC1, AK1, YWHAE, SDHAF2, DNER, SUPT6H, TSLIG1, PLEKHB1, SMAP1, RECQL, UBA7, RHOQ, FXR1, FBXO25, SULF2, NCBP1, BBS2, DLK2, TSPAN3, BRAP, RIOK1, DCTN2, MRPL48, TBC1D8, CD63, SNN, B4GALT5, FBXL16, FERMT2, BACE1, PSMD1, PLIN2, BABAM1, ITPKA, ITGA9, USP27X, PRPF8, C2CD5, TMEM229A, ORMDL3, STT3B, SLC32A1, GLS2, RNF6, SUPT16H, ME3, NFYB, PCSK7, FNBP1L, GTF3A, TMEM130, PTMA, COX7A2, RPL31, ADCY2, FGF13, DYNC1I1, NSG1, GMPR2, DHRS7, COPS7A, GLB1, PPP6R1, MPZL1, TM6SF1, SPTLC2, NPRL2, RPL23A, OSBPL2, LRP8, EIF2AK1, AMZ2, VTI1B, FGF18, FCF1, SLC41A3, APLP2, RAB31, ISYNA1, GNAL, CRYAB, SERBP1, PAPSS1, ANAPC15, PPP1R13B, ATP5MG, TSPAN9, POLR3E, PRKAG2, HAGHL, MED15, CALM3, RPL34, TXN2, ILKAP, NUP43, ITIH3, TSPAN7, EXOC1, DLST, USPL1, RPS5, STX4, ATXN2, EGLN1, RNF8, ACTL6B, TRIM36, TENT4A, MCTS1, RPAIN, PLCB4, RAB18, PABPC1, VAV2, ABLIM2, DECR1, EPHA5, TLE5, LRPAP1, HEPH, EXOC3, EGFLAM, KLHDC8A, RAE1, SLIT3, SERPINI1, COQ7, ELOVL5, RWDD1, PI4KA, HGS, PPARGC1A, ELOVL1, PTPN3, FBXO10, LRP2, MED21, SNX7, FGFRL1, CAPZA2, CPSF3, MRPL17, MAP1LC3B, SQLE, RARS1, MED27, SUMO3, CDK16, PMPCB, KLHL26, TUBB2B, PRELID1, PPM1L, LDHA, INHBB, NDUFAF5, RAB6B, ELOF1, NFYC, SARNP, CDC5L, OTUD5, LRPPRC, TUBA1A, WNT7A, PTPRO, AKAP17A, WARS1, EML2, AAMDC, GGNBP2, ATP1A2, GALNT9, ZDHHC6, SKIC3, SS18L2, BUB3, ITGB5, NOMO1, CXXC1, FBH1, PPM1A, OLFM1, AHSA1, SLC11A2, GZF1, GOSR2, TCF25, PIM2, GNAI2, ABHD13, CTPS1, CLNS1A, PTPRA, PSMC4, FGF14, SIN3A, KLHL12, RHOJ, PCP4, MARK1, SEC11C, ACOT8, GSDME, TOMM40, CEMIP, MPHOSPH6, IFIH1, CCT4, ACTR6, POLR1E, PDGFA, RDX, BLOC1S1, PMAIP1, SERPINH1, FBXL20, PPA1, EIF3H, RPL21, ITGA3, TMEM97, MED24, QTRT1, WDR45, CPNE5, WDR24, MRPL42, OCIAD1, TPD52, DOK5, LGMN, EIF3I, KCNMB4, FAHD1, LDLR, MOB4, NUDT3, CAP2, PSMC2, SSR3, CD302, DHX30, AIP, TRAF7, PIK3R4, RNF19A, EIF2B1, PFDN5, EPAS1, SSBP1, PUS1, SEPTIN11, DDX1, GLRX2, GAS6, MDH2, IGBP1, SLC12A5, RPS27, VASH2, CDK5RAP1, S100A13, GPI, GPR153, NDUFAF6, ACSS2, EXT2, BAG1, PSMC3, RALY, WTAP, CUL3, SNAPC5, LYNX1, MTG1, MGLL, KIFAP3, ABHD12, INTS10, TMEM208, POR, MERTK, KARS1, PHYHIPL, LRIG1, EPB41L3, DNAJC7, GLUD1, NAA10, NDUFA5, RPS3A, GNE, RNASEL, MOB2, SEPTIN8, PNPLA6, EEF2, EIF2B4, RAB6A, ERGIC1, GGACT, TMEM43, CS, ELFN1, RBBP7, HPCAL1, TANGO2, STK16, SF3B5, ARK2C, PDCD2, AGPAT4, UQCR10, ENPP5, RPL7, NOB1, GPN3, E4F1, KCNC4, EXOSC8, TMEM163, UBTF, RPS6KC1, KCNK2, CDH13, TMEM209, SCLY, ISCU, LEPROTL1, PPP2R2D, KEAP1, SLC6A9, PAF1, ATP6V1C1, RPTOR, ITM2B, CUL1, ACAT2, KAT5, ARRB2, RTN4IP1, FTH1, ITGA7, PRPSAP1, PRKAB1, MORC3, MYO7A, TPD52L2, RAMP2, POLR2F, LAMP2, PNPLA7, GNAO1, SMU1, CORO1C, TMCO1, DCAF13, RRAS, RAN, LAMB1, EIF3D, PEX13, BSPRY, HDAC8, ELP6, KCNN2, KLHL17, TRIM28, PPP2CB, IMMT, ATP9A, MICU1, CFAP20, NUDT9, DSTN, TNPO2, DPH6, TOE1, KBTBD4, COPG2, BAP1, NEFM, PDP1, SCN3B, PCCA, TAF15, MAPK8IP3, FBXW7, FAF1, MTM1, SNRNP200, TTC39C, ANKMY2, MRPS17, ALDOC, RFX5, TSPYL2, FBLN2, AP3M1, CYC1, SUGP1, RGS20, KCNN1, SMS, ALDH7A1, PDCD4, KANK2, IFT57, HINFP, REXO2, SMN1, ANAPC11, PWP1, G6PD, WSCD1, GEMIN6, TMEM186, AP2A1, CACNA1B, ANKS3, PTPRK, TMEM106B, CDH4, BLTP3B, PPP1R3C, PCBD2, NRBP1, MYH2, VAMP7, TRPC3, CTBP1, CHCHD5, NOC4L, SNRPE, ZC3HAV1, CRLF3, TBCD, FRMPD3, MANBAL, SARAF, RNF7, MPI, PPM1G, FKBP9, BMP7, HCRTR1, COG4, RIOK2, CCT3, SMARCA5, PRMT2, ZFTRAF1, RPS15A, KANK4, PRKAR2B, UQCRQ, COG7, FICD, PARM1, B9D2, TMSB10, APBB1, UCK2, CHURC1, VSNL1, HSD11B1, PDCL3, RAB1B, TM2D3, ATP6V0D1, SERPINE2, AARD, COX4I1, TMEM63B, GABRB2, TPST1, UTP25, UQCR11, EPHB1, HAGH, HSP90AB1, TMED4, PRPF6, BEST1, ASRGL1, ERCC8, VTA1, HSPH1, HK1, PTPN5, MCCC1, DHRS7B, CCDC25, DCAF6, ELAC2, NELFB, ZDHHC13, GABRA3, ACO1, AKIRIN2, FBXO31, C1GALT1C1, SDCBP, ULK1, TOR1AIP1, MAGOH, PDIA6, SLC35B4, LSG1, RPIA, CLK1, TMEM255A, ACKR3, FSTL4, CAP1, SDF4, KCTD1, HMGCS1, CNIH4, COMMD8, BCAP31, NDUFA9, MMP17, PPIL2, PDCD6, SERPINB9, SUCLA2, HACE1, TEFM, RCHY1, FKBP1B, PDIA4, UBE2E1, GET3, WLS, IMMP1L, NARS1, TUBB4B, MYADM, PPM1B, TIMP4, ANXA6, IDH1, PKNOX2, ATP9B, NELL1, ST6GALNAC3, IARS1, PARP8, STAT1, NDUFS8, ZBTB17, MRPS22, HRAS, DRG2, SEMA4G, PSMD10, TNPO3, CPLX1, PRPF31, RPL9, NEDD9, CRIP1, CHRNA5, MGST3, GMPR, ANAPC4, SMARCA4, PPP1R21, NNAT, HAS2, SNX3, THRB, ADORA2B, POLR2G, PCGF5, CDH18, NUDT16, TUBA1B, LTA4H, SLC44A1, GDI1, IRF2, EIF2B3, MKRN1, SKP1, IRF1, NFATC2, COL2A1, CGRRF1, EIF3F, DNPH1, LRRC4, MTX2, TAGLN, POLR2E, MED16, FLII, SPRY2, SRD5A3, HSPA8, OTUB2, RBBP4, SCRN1, UMPS, METAP2, EMC8, NDUFS2, KCTD13, PGAM1, NIPAL2, UVRAG, NDUFB3, TRMT10A, UBA1, TMEFF2, CAPN5, FDFT1, EEF1A1, LRRC3B, LDHB, GFRA1, CLDND1, PSMA5, OST4, NPC2, NDRG2, ANXA5, PRKD1, NFXL1, EEF1A2, SEMA3F, ATP5F1B, GPX4, NDUFS5, DNASE1L2, POLR3A, HECA, ARL2BP, ATP1A3, NID1, EFTUD2, EXOC4, YWHAH, GLOD4, HEXD, PLCL2, DCTN6, CYP46A1, RTCB, MEMO1, TOR1A, ATL1, MESD, FUCA1, WDR41, LMAN2, WIPF3, ZYX, CAPN7, FABP5, LETMD1, PTH1R, RNH1, RALA, SDF2L1, STRADA, ACOT7, PID1, IFITM2, EEF1B2, TMEM54, TIMCC, TSNAX, CYP20A1, FBXW2, EHD4, PCGF3, AIMP2, FAM32A, PCYT2, NSDHL, PSMB4, ARG2, STRN4, PLXNB2, SET, SDF2, TOMM7, GPS1, GUK1, SLC29A4, PACSIN2, CORO1B, TTLL1, SLC25A18, MDH1, TMEM106C, MAL2, DNAJC19, TUBA4A, UFSP2, GNAS, SETMAR, SPAG7, PARP2, DNAJA1, EPC1, BANP, CSRP2, MRPS25, ATP6V0E2, U2AF1, RPL5, RPS18, HDHD2, WNT16, DTD1, TSEN15, B3GALNT2, DAPK3, RND1, GNPNAT1, DRD2, H2AZ2, CNOT8, DNAJC24, OGG1, SUSD4, PRKCD, POLR3GL, ADAM17, RBM5, MED14, CCT5, RAB13, MBTPS1, MRPL57, SMPDL3B, RELL1, PAK5, ABO, ATG101, NDUFS3, PSMA2, ACADL, TRNAU1AP, PSMG4, SNRPD3, UCKL1, FBXO9, GLT8D1, WDR37, ACLY, TNNC1, FAM174A, CDC123, SERGEF, SRSF11, NKD2, PCBP2, GNA12, ASMTL, THAP4, STX18, ALDOA, SDHA, TMEFF1, PICALM, GABBR1, MPDU1, FHL1, POLR1H, LIMD2, NAP1L4, ANKH, PSMB3, ZFAND3, LAMTOR5, PSMA1, TPT1, VPS26B, KLHL32, PHB1, HDAC1, EML4, IFITM3, EIF4A2, ITGB3BP, PXMP2, GNB1, ELP2, KBTBD2, TMEM167A, GOLM2, BRF2, TSC2, BPGM, TMOD1, THBS3, GET1, COPS6, AP3D1, GFM1, RPL26, MYL6, SMIM20, WIPI2, FABP3, EIF3M, RPL37, TTC8, KLHL4, AKAP3, MORF4L1, COPS4, HSD17B12, WFS1, TMEM135

Column: media-6.xlsx-Sheet_1_-_BdnfI_Harmonizome_CTD-GeneSym
Caption: and Asperger syndromes were uniquely associated with genes differentially expressed after Bdnf I upregulation (**Table S6**)
Genes (1164): JPT1, MTMR3, OXLD1, DISC1, SOCS7, TMEM198, TMEM108, BANF1, SPRY1, CCDC120, PPP1R18, SHISA4, CHPF2, PHLDB1, IGFBP5, PIGW, KIF7, ESYT1, MAP2K5, IL18BP, TSLP, RMND5A, PPIL6, EFCAB14, DYNC2I2, TMEM145, TSPYL1, TCF3, SRSF2, KCNK10, TAPBP, CCDC177, VEPH1, LYPLA2, LBH, GPR137, SRRM4, SLC37A1, INCENP, SMTNL2, ZRANB2, RAP1GAP2, CREB3L1, SENP2, WSB1, MAN1B1, VBP1, KHNYN, PAGR1, HINT3, GNG2, NDUFC2, TSLIG3B, DENND6B, NDRG1, DDR1, MGAT2, GIPR, CDK5R1, EFNB3, UGP2, TMEM203, ATOSB, DDX54, CACNG4, TFEB, RTL6, NUDC, MINPP1, TCOF1, FGFBP3, BNIP3, SHROOM3, MED19, PRRC2A, UBN1, SPHKAP, RGL2, PRR12, KLHDC8B, FAM221A, FOXRED1, TP53I13, UBXN2B, SAPCD2, NRBP2, CUEDC1, MAPK1IP1L, GRIP2, ENHO, SRRM2, UBXN4, PSENEN, FGD1, JMY, ARHGEF1, RADIL, TEF, SLC7A11, EIF4EBP2, RPS6KA4, ALMS1, MPC2, TOR2A, AP4M1, GPRIN2, TJP2, SIPA1L3, ZMYND19, THRAP3, RRM2B, XRCC1, DYRK1B, SOCS3, ENTPD5, QTMAN, RCC2, BCL11A, EIF3A, RPS2, RBBP6, ZSWIM8, SKI, JPH4, CBFB, UFSP1, SH3GLB2, FHIP1B, CREBZF, BHLHE22, MTPAP, SPC24, TSLIG3C, ACADSB, HP1BP3, CIC, MARK2, RARG, WDR33, GRIN2D, TROAP, TCFL5, CCDC86, CACNG7, GPM6A, VASP, EFNA2, MYO18A, CDADC1, INPP5B, STMN3, TTI2, METRN, ENGASE, NOL7, DCX, DNAJC14, RXRG, RUNX1T1, ACTR2, RTN2, COL7A1, DDAH2, SLX4, CELF6, TTLL4, ALKBH7, MEST, DDN, U2SURP, TENT4B, NUDCD3, GCC1, FRMD3, STK11IP, KRR1, TTC14, NASP, SH3D19, MTERF3, C2CD3, ADAM11, CACNB1, HAUS6, KNDC1, RCAN3, PREX2, MAP7, LIN7C, BRPF3, MFNG, PACC1, BCL7B, ST6GALNAC6, GPR27, LYRM9, PPP1R9B, EIF2S2, MIS12, NR4A3, GARNL3, SLC75A1, PYGO2, HNRNPU, FAM184B, CDKL5, MRPS34, PIGF, MATR3, TMEM237, SGSH, CD2AP, JDP2, SCAMP2, SOX2, CACYBP, SEL1L, IMPA2, PHETA1, STMN1, LAMA5, HSPB8, PDE1A, PATZ1, PAK3, KLF13, HOMER1, CMTM4, FBRS, ELN, CENATAC, FOXO6, RGS17, VSTM2L, TBC1D10B, KSR1, ADCYAP1, SLC26A11, SPEF1, THAP2, SALL3, HOPX, FAM89A, HMGA1, NCDN, POU6F1, MINDY3, HNRNPUL2, NR3C1, RSPH9, ASPDH, BSCL2, COL5A3, ABCA5, SOX8, SRC, FBXL6, COL5A1, PRELP, NANOS1, IFT56, BCL11B, AMZ1, RASIP1, AHNAK2, TMEM134, ARMC1, FAM43A, COL16A1, EDIL3, NUP214, RAB5A, PRRT3, S100PBP, DAD1, AKAP9, DLX1, CDC37L1, CAMK2N2, BLOC1S3, TSPAN13, BRIP1, WDR73, TCP11L1, GABARAPL2, EBF4, MSX1, NUP153, PIAS3, IER5L, PPARGC1B, MEX3B, RPS27A, MRPS24, ZFHX2, PAQR7, FAM43B, B3GALT4, CSF1, MLIP, SLC25A34, MAP7D1, MON1B, FANCE, TBR1, FOXG1, ARF6, IER3, GLRA2, OAZ1, IRF2BP1, ANKRD40, SYS1, RBM3, RGS3, EIF4G2, MRPS5, CD99, PCSK4, BAZ1B, CHST12, DZIP1L, TMEM86A, HES7, MED25, WEE1, MKI67, COL19A1, LHX9, TOMM5, WNT7B, TRIM17, RLIM, FXR2, SRRM3, CRK, CELF5, GAS2L1, ATXN3, SGK1, NGRN, TRIM25, CAMSAP3, SMC2, SYAP1, SSH1, NDUFV3, ST8SIA3, MXRA8, SLITRK1, LRRC3, CTDSP1, SLC44A5, GPSM1, NUMA1, SYN3, GIGYF1, COL4A2, B4GALT3, NUDT21, ACTG1, TNRC18, TMX1, MPP2, SYT4, MAP3K10, NXN, SRRD, NLK, PURG, CALB2, IER5, FAM107A, PRKAR2A, TCEAL3, GAB1, GPR155, PPM1H, HCFC1R1, YIPF4, SPEG, IFRD1, RIMKLA, SNCB, SHD, SLC61A1, SHANK2, CSGALNACT1, PRRX1, NFE2L1, FBXL19, ZC3H13, SSR1, SREBF1, LGR4, FOSL2, ID3, ISLR2, DGCR6, GRM1, HIGD2A, MVB12A, KRABD3, SLC4A3, CAMKK2, PEX19, GJC2, OLIG2, GATB, KPNA5, PRPF38B, NR2F6, GZMM, ATXN7L3, DESI1, MTUS2, NXPH4, NFKBIL1, ENTPD2, BBX, NAV1, FZD2, MYO5B, FBLIM1, BCL7C, HPS6, MYH14, GGPS1, POU3F2, PALM2AKAP2, CENPA, EID2, SLC52A2, CDT1, NINL, CEP85, YY1, ARHGAP33, GREM2, NEUROD6, NRARP, NUP42, EPN2, CCDC12, TELO2, HEATR6, TMEM143, CCDC88B, SBF2, CRY1, TOB2, KPNA6, LUC7L, SCRT2, AOX1, SPEN, GAB2, DECR2, RCE1, CHAC2, PPP2R5B, EPHA10, BCAS1, PCNT, PEF1, SOBP, WIZ, RREB1, OTX1, RASL10B, DOT1L, H3-3A, EMILIN1, SOCS1, RNFT1, KBTBD6, C1D, WBP4, LRRC55, LATS2, KLF16, ATF6B, NOVA2, GCFC2, ALG6, AKT1S1, CCDC9, FKBP11, ATP5MK, ALOX15, LIG1, SYT3, IRF2BPL, UBXN2A, SLC35F2, CDC42EP3, SRCIN1, SLC27A3, GPR150, DTX3, SNX21, ARHGAP23, GABRA4, ZDHHC9, SRM, ZBTB6, GPRIN1, MRPL33, DPF1, ENTREP3, TRNP1, TIAM1, LMTK1, SH3BGRL, PALLD, STAM2, NEURL1B, DNAJC30, PLK5, SEMA3G, SNAI1, CAMTA2, FARP1, TBKBP1, DRAXIN, TIAM2, CBFA2T3, GPR157, SSC5D, CDK4, GSE1, HAPLN3, TXNL1, FUBP3, ATMIN, RBFOX3, PCDH8, RPL29, SEC16A, SH2D3C, ASNS, ARHGEF28, TMEM107, AHNAK, PPP1R1B, TICRR, COL4A5, NSL1, FAM193B, NKAIN1, DPM1, COL23A1, CROCC, CCDC88C, KCNC3, SPOP, CDV3, PPDPF, AK4, ZNHIT2, CCDC93, IRF2BP2, PRRT2, SMPD3, PRKACB, CKAP4, STK36, XBP1, HIP1, NTRK2, BASP1, NDC1, DACT3, CITED4, NOL12, H6PD, COX15, NAA40, COL5A2, ID2, MBD6, DENND2B, CTC1, OPA3, TRIM7, PHF2, TCHH, DDIT4L, CLN8, SF3A2, PLA2G7, AMOTL2, VMAC, NBL1, UNC119, MTPN, PRR18, GTF2IRD1, GNB4, DDX56, RALGPS1, NOTCH4, PLLP, ABCA7, AAAS, TMEM121B, GTF3C2, DDHD2, RNF24, ZC3H18, SOX9, KCNK4, PCMTD2, TCERG1, BCL9, PRRC2B, MEAF6, NPAS1, UTP15, NOC3L, KCNA6, TUB, MOAP1, DIDO1, VAT1, IGLON5, UBE2J1, IGSF3, CHD7, ZMPSTE24, PARVB, GLTP, ARPC5, PRRC1, SURF6, SH3YL1, VTI1A, CEBPD, SLITRK3, AMER3, CELF2, EMID1, NEUROG2, PLEKHH3, PPP1CB, RNF44, MAP6, EMG1, MGAT3, RANBP1, TRPM4, PDZD7, CTNND1, RPE, MLLT6, MRPS26, CRTC1, SGK3, CHD9, COL18A1, PAFAH1B3, NOP53, FBRSL1, L3MBTL1, TBC1D2B, SLC14A1, UTP14A, XKR7, SIK1, ZSCAN18, GMIP, ELK1, CCND1, CXXC5, PCP4L1, TAF1C, CDC26, CTSK, FAM117A, LMTK3, PXN, SLC16A2, SLC22A17, CUEDC2, SMUG1, SPR, AKNA, RBM34, EMC6, GPR26, FAM204A, VPS25, TRIM8, CAMK2A, ASCL1, NEUROD2, PLTP, ATN1, PAFAH2, GRB2, SLBP, ARHGAP31, RNF5, ERI2, SLX4IP, CBX3, CSGALNACT2, DDX17, CPOX, CCDC107, ATXN7L2, ATXN7L3B, RGS7BP, IRGQ, ZC3HC1, PLEC, SLC38A7, HIP1R, HEXIM1, AGPAT3, FADS6, SCRIB, KLHL21, TESK1, CMSS1, TEX264, MAP3K9, TRIM47, PAQR8, MRC2, EIF4EBP1, APH1A, PLEKHO1, MARK4, FXYD6, RAPGEF3, JUND, SEMA6C, TLN1, DUSP23, MAST1, TTYH3, MPPED1, IKBKG, SPTBN4, GEMIN7, TNS1, YBX2, ARHGEF19, ZIC1, ARHGAP20, GSTA1, DLL1, FAM163B, S1PR1, IGDCC4, CCDC181, PALM, ZCCHC18, RAB3B, DOP1B, LRRC7, LMAN1, DUT, PSD, HDAC7, GMFB, H2AX, RASL10A, CCDC6, CDAN1, LYSMD1, TMEM256, UBFD1, CLIC6, FSCN1, ZFP36L1, TRIL, GTF2A2, PTN, SH2B1, EMX2, AGFG2, EXOSC6, MDK, EXOG, PNMA8A, NALF2, NFATC2IP, TRIM11, PI16, FAM133B, TRUB2, CEP68, PIR, MRPL38, EIF3J, FJX1, TSPAN2, CUL9, CLXN, HCK, PAQR4, RABAC1, CELF3, LZTS3, RRS1, PDE6D, OGFRL1, RBM19, CBX1, KBTBD11, IL1R1, ZFP57, UVSSA, FAM181B, HES1, SPTA1, PPP1R26, ERF, TBC1D24, MAGED2, MKKS, WIPI1, MTURN, LRCH4, PGM2L1, DLGAP1, TMEM158, RBM25, ANKRD13B, CEP164, CDK2, CHTF8, PPID, KCNC1, KANTR, KIF24, RBM42, ARHGAP1, ANKS6, CNIH2, DAZAP1, DOK1, MARCHF2, CARD10, TTR, BHLHE41, SUSD2, BRD3, SRRM1, GPAM, NRDE2, FAM110A, RNF169, CREG2, ISCA2, ZNHIT1, TXLNA, LPCAT1, PAQR9, NREP, PLEKHA7, TBCA, SIRT5, PEX6, TMEM64, ASPSCR1, MNAT1, VPS4B, TRAK2, DNM3, TAF4, EXTL3, DOK3, RGL3, ZBTB4, COL4A6, BMF, SRI, EFNB1, ISG20L2, MSH3, PM20D2, LIMA1, VPS36, BCL2L13, FBXL15, WIPF1, HRH3, CEBPB, KDM3B, SNAPC4, DNAI7, TYSND1, ID4, PEX5, MECP2, CDK5R2, CILP2, SCRT1, DIPK1C, DERL2, LRRC41, DYNLT2B, ADAM19, GAS1, MOB1A, MLLT11, RRM2, PCBP4, NHLH2, PADI2, RAI1, SAT2, TOR1AIP2, HLF, SLCO1C1, GNB1L, COL11A1, CDKN1B, DMRTA2, AP1G2, LRSAM1, DUSP8, SPIN1, PHF1, TRIQK, MAF, FAM185A, UBE2G1, MGAT4A, MRPL40, RBM6, NQO1, FOS, RHBDF2, BACH1, MAP7D2, DNAJC18, MRPL41, RBM15B, SSBP4, RPRD2, SAMD14, ZFAND6, BCL2L1, SNX24, DLGAP3, BCL9L, SOX11, CCND3, PAK2, VASH1, C1QTNF4, CSNK1A1, FAM110D, RAI14, CBY1, PLP1, WRN, FBXO41, RELA, DLAT, BAD, RSBN1, MFAP2, PLAGL1, MAMSTR, RAD17, FOXP4, DCLK2, LYSMD2, FANCF, RP2, MR1, TTF2, COXFA4L2, GTF2I, SLC7A1, METTL27, RNF166, SH3PXD2B, RUSC2, SPTY2D1, SOX6, ARHGEF40, H1-2, CEP250, LMCD1, WDR90, TBC1D19, BEND3, SAMD4B, PPP2R3C, TTC9C, UBQLN4, SPNS1, AXIN2, CGN, N4BP1, HILPDA, COL9A3, BCLAF1, HMG20B, MYCN, HES5, ZFP36, PHLDA3, MMP15, IQCE, LRRC58, CILK1, TSPYL5, NDFIP1, FCHO1, RPL24, SCAND1, SH3BP1, SMARCD3, CCDC127, PITPNM3, PIP5K1A, RAVER1, RPAP1, RIPOR2, EID2B, MIEN1, TRERF1, CHRDL1, RARA, ANO3, TRIM46, B3GNT7, PSME3, CEP70, YDJC, COL27A1, PGLS, WASL, NUCKS1, RGP1, NOL9, TLK1, SEZ6L2, BTG2, RASGRP2, UTRN, HAP1, DACH2, MRS2, ST8SIA1, NKAIN4, RPL22L1, GOLGA4, TXNDC16, REXO1, NFKBIE, PAK6, VPS37D, SHANK1, MAFK, PLEKHG4, H3-3B, TMEM47, BEGAIN, CFLAR, RPL36, STX7, HNRNPH3, HOOK3, SMIM1, TMPO, IFT81, PNISR, SMARCD1, SLC8B1, RGS2, UBALD2, HUNK, FMN2, ATP5MC2, BAG6, TMA7, CYP4X1, SOX12, MARCKSL1, DNAAF3, LRTM2, DLGAP4, GPR37, SUB1, HPCAL4, BET1, NXPH3, CCDC30, IER2, CHADL, GOLGA7, BAHCC1, NEXN, GDA, MTMR11, RAB11FIP5, CNTROB, CNST, ULK3, APRT, FEZF2, OLFM2, COL4A1, GK, ZBED3, SLC12A9, ASPNAT, CAVIN3, SEC14L1, ABL1, TMED8, VSTM2A, CUX1, RMDN3, KLHDC4, CBX6, RPS25, ATAT1, CD82, B3GAT3, TGFB2, SHANK3, TXNIP, CYTH1, LRFN1, EIF4G1, DXO, VWA3A, SNPH, KCNQ2, PTPN1, AP5Z1, ERCC1, MYO1B, PDLIM7, UBXN7, CHM, NOL4L, ACHE, CABIN1, TXNDC15, PRRT1, SIRT2, SEC61B, SNX12, CASC3, CENPC, KIF27, BRAT1, GAR1, CBX4, MTX3, MLLT10, SEC22C, NCOA5, ARX
